Paper: PMC8137922
Gene lists read by software from the paper's tables and supplementary files (Rummagene). Names were converted to human gene symbols, whatever the organism studied; row order is not kept.

Column: 41467_2021_23213_MOESM10_ESM.xlsx-Large_TF_Screen-Unnamed_2
Caption: genome-wide library available on Addgene and a full list is available in Supplementary Data **7**  Supplementary Data 7
Genes (40): ARID2, POLR1D, FOSL1, KLF16, ARID3A, GATA1, CTCF, ZNF407, TRIM28, GABPA, KLF1, CAD, TFDP1, REST, HINFP, GTF2B, RPL9, PBX2, BRF2, BCLAF1, MAX, ATF3, SETDB1, HSPA5, YY1, MYC, CEBPB, ELF1, ATF1, CUX1, THAP1, ZZZ3, TBP, NFE2, NRF1, NFYB, CEBPZ, ZBTB11, ZNF280A, CDC5L
